Gene lists read by software from the paper's tables and supplementary files (Rummagene). Names were converted to human gene symbols, whatever the organism studied; row order is not kept.

Genes (10): PARP1 MTAP SLC45A2 HERC2 TERT CDK6 TERF2 CDKN1B MC1R IRF4
Column: bjd0172-1081.nxml--Gene
Caption: We identified five significant associations (P < 0·05; Table **4**)  Associations between single-nucleotide polymorphism (SNPs) and reticular and globular dermoscopic patterns in relation to homogeneous patterns in 712 naevi from 231 non-Hispanic white childrenIRF4TERTCDKN1BMTAPPARP1CDK6HERC2MC1RSLC45A2TERF2AFG3L1P

Paper: PMC4382400
